Paper: PMC5347854
Gene lists read by software from the paper's tables and supplementary files (Rummagene). Names were converted to human gene symbols, whatever the organism studied; row order is not kept.

Column: ANA-81-9-s005.xlsx-S1-Gene
Caption: Supplementary Information  Click here for additional data file
Genes (80): ADAR, AIFM1, BCS1L, BTD, CLPB, COQ9, COX10, COX15, COX8A, COXFA4, DLAT, DLD, DNM1L, EARS2, ECHS1, ETHE1, FARS2, FBXL4, FOXRED1, GFM1, GFM2, GTPBP3, HIBCH, IARS2, LIAS, LIPT1, LRPPRC, MT-ATP6, MT-CO3, MT-ND1, MT-ND2, MT-ND3, MT-ND4, MT-ND5, MT-ND6, MTFMT, NARS2, NDUFA1, NDUFA10, NDUFA12, NDUFA2, NDUFA9, NDUFAF2, NDUFAF4, NDUFAF5, NDUFAF6, NDUFS1, NDUFS2, NDUFS3, NDUFS4, NDUFS7, NDUFS8, NDUFV1, NDUFV2, NUBPL, NUP62, PDHA1, PDHB, PDHX, PDSS2, PET100, PNPT1, POLG, RANBP2, SCO2, SDHA, SDHAF1, SERAC1, SLC19A3, SLC25A19, SUCLA2, SUCLG1, SURF1, TACO1, TK2, TPK1, TRMU, TSFM, TTC19, UQCRQ
